Gene lists read by software from the paper's tables and supplementary files (Rummagene). Names were converted to human gene symbols, whatever the organism studied; row order is not kept.

Genes (10): BAD, BAK1, BBC3, BCL2L11, BCL2L2, BID, BIK, BOK, HRK, PMAIP1
Column: ijo-66-05-05746.nxml-Table_II-Subfamily

Paper: PMC12068847
